Paper: PMC10284137
Gene lists read by software from the paper's tables and supplementary files (Rummagene). Names were converted to human gene symbols, whatever the organism studied; row order is not kept.

Column: hcg-16-236-s001.pdf-5-BRDT
Genes (9): UBR3 THSD7B BRDT HFM1 SLC25A2 CXCR1 SP140L COBLL1 APOB

Column: hcg-16-236-s001.pdf-8-None
Genes (8): SDK1 DGKB COL21A1 CLVS1 ZFPM2 IDE LYZL1 CCNY

Column: hcg-16-236-s001.pdf-18-Gene_in_proximity_to_the_genetic
Genes (14): TMEM163 PATJ ADAM23 PDE4B RASGRP3 SLU7 RORC GALNT2 SLC30A3 UGT3A1 IFT122 ZBED8 AMPD1 SGCD

Column: hcg-16-236-s001.pdf-19-None
Genes (10): PLXDC2 TRIM38 TES ATXN1 ZFAT H2BC3 ZC3H12D PKIB PDK4 RBM17

Column: hcg-16-236-s001.pdf-20-None
Genes (6): FAIM2 TRPM7 SERPINA1 FGF14 PAH NINJ2

Column: hcg-16-236-s001.pdf-21-TRPM7
Genes (8): ADCY9 CNOT1 MC1R PTPN2 TRPM7 MMP24-AS1-EDEM2 RAC2 SLC14A2

Column: hcg-16-236-s001.pdf-22-None
Genes (10): MGAM2 KCNIP4 AK4 ESRRG PINX1 GALNT17 PPM1L PSMB1 CFH ST6GALNAC3

Column: hcg-16-236-s001.pdf-23-PINX1
Genes (9): XKR6 NXPE2 LRRK2 TSPAN18 PINX1 LYN ENOX1 ABCA1 TNKS

Column: hcg-16-236.pdf-4-Gene_in_proximity_to_the_genetic_variant
Genes (13): PFKFB3 IL23R SMARCC2 CSTPP1 BCL10 LPP ZC3H10 SULF1 P2RY2 TTC39B TCF7L2 MYMK PPP2R5B

Column: hcg-16-236.pdf-5-Gene_in_proximity_to_the
Genes (6): SLCO1B3-SLCO1B7 KCNH5 SKA3 MYL6 PLCD3 ESYT1
